Paper: PMC5927631
Source: Rummagene, which extracts columns of genes from supplementary tables. Genes are given as human symbols even where the study used another organism, and not in the table's order.

Column: mmc6.xlsx-Sheet1-Unnamed_10
Caption: See also Figure S2 and **Table S6**  Table S6. Differential Expression of Genes on Chromosome 5 Related to Chromosomal Gain, Related to Figure 3
Genes (751): SLC4A9, DDX46, SMIM3, SLC22A4, RHOBTB3, LMAN2, PCDHGB6, HSPA9, FGFR4, PTGER4, HAPLN1, GZMA, ELOVL7, YIPF5, ANKRD55, UIMC1, IQGAP2, BTNL8, MFAP3, SAR1B, STK10, ATOX1, THG1L, CLTB, TRIM41, ACTBL2, EPB41L4A, SRA1, HSPA4, SLC26A2, SETD9, MED10, PRR16, GLRX, FCHSD1, NOP16, PCDHA5, PCDHGA4, MATR3, BOD1, TARS1, NSD1, HK3, ZNF354B, SLC25A48, CSF2, CCDC152, PCDH12, LRRC70, DAB2, GABRB2, DCTN4, RARS1, ITGA1, DBN1, RGMB, RASGEF1C, CANX, CAST, CDH12, XRCC4, DNAH5, MAML1, TNIP1, HSD17B4, GRIA1, PCDHA1, FBXO4, NUDT12, C5orf24, EIF4EBP3, GRM6, CHD1, SPINK1, PDLIM7, SLC38A9, SNX24, LRRC14B, YTHDC2, RAI14, LNPEP, TMED9, DNAJC21, WWC1, PCDHB2, HARS1, ZBED8, SMN2, CSNK1A1, FYB1, DEPDC1B, UBE2D2, ARB2A, ESM1, MAN2A1, ZNF354A, RFESD, ANKRD31, GIN1, RBM27, ARSB, SCAMP1, NR3C1, MTRR, MRPS30, C5orf46, LVRN, C5orf63, FBXL17, MAPK9, CAMLG, MAST4, WDR70, NSG2, DUSP1, OTULINL, NAIP, MGAT1, FCHO2, FAT2, ANKRD34B, CCNI2, RMND5B, PFDN1, REEP2, EMB, SUB1, SLU7, HNRNPAB, ATPSCKMT, ZNF474, PIK3R1, MARVELD2, CSNK1G3, RANBP3L, CDH6, CCDC69, HBEGF, TSLP, CDC42SE2, RPL26L1, LPCAT1, SELENOP, LECT2, PAM, C5orf22, NHP2, ANKDD1B, FABP6, RGS7BP, PCYOX1L, TENT2, PCDHA12, KIF20A, UQCRQ, IGIP, NDFIP1, RELL2, FAM169A, MARCHF6, ERGIC1, GTF2H2C, C5orf58, ERBIN, PRELID1, RUFY1, DIMT1, DRD1, SQSTM1, MRNIP, DOCK2, MED7, ZMAT2, ZNF608, CHSY3, TICAM2, CAMK4, DIAPH1, TMEM167A, ITGA2, PCDHGA12, HMGXB3, NIM1K, EDIL3, PCDHA4, LOX, UBLCP1, CDC20B, OTULIN, PPARGC1B, TMEM171, MCTP1, GPRIN1, PCDH1, PRDM6, PCDHGA6, AMACR, PCDHGA5, ANKRD33B, GPR150, NUP155, BASP1, ST8SIA4, RNF145, TBCA, C5orf34, GM2A, FOXI1, NDUFS6, PURA, FAM153A, FST, PARP8, PCDHB11, NADK2, PCDHB12, HARS2, TCF7, G3BP1, ATG12, CBY3, PCDHGB4, KCNN2, KCNIP1, RAB24, GPBP1, CWC27, PCDHB3, ARL15, DHX29, MSH3, F2R, AHRR, TTC1, GCNT4, TMCO6, BHMT2, DELE1, PCDHGC4, PCDHGA8, TBC1D9B, FAM81B, PCDHB7, ABLIM3, LRRTM2, HRH2, STARD4, MYO10, NNT, SPARC, NLN, ARHGAP26, LIFR, CNOT8, DMGDH, PCDHB13, SREK1, BTNL9, TMEM232, S100Z, CEP72, BHMT, MCCC2, SAP30L, PCSK1, FGF18, GFPT2, TTC33, ALDH7A1, CYSTM1, PTTG1, TENT4A, C1QTNF2, CMBL, ATP10B, SKP2, SV2C, FBXW11, RANBP17, PTCD2, MEF2C, SNCB, AP3B1, ARHGEF37, ARRDC3, REEP5, PLAC8L1, JADE2, CCT5, BRD8, PDE6A, PANK3, PPWD1, PCDHGB2, LIX1, ADAMTS2, PCDHB15, SH3PXD2B, TRIM7, CDH9, PCDHB8, PELO, TNFAIP8, C5orf15, PDLIM4, TRIM52, SNCAIP, LYSMD3, WDR36, SEPTIN8, HDAC3, RGS14, POC5, NREP, DCP2, TMED7, SPDL1, BRD9, TERT, SKP1, SLC36A2, INSYN2B, TRIO, MIER3, PCDHGA11, PLK2, IRX1, ARL10, GZMK, C6, PCDHB4, B4GALT7, THBS4, CATSPER3, NDUFAF2, SNX18, IL6ST, UGT3A2, SLC6A18, TMEM267, HMGCS1, PGGT1B, ZBED3, FAM114A2, MAT2B, ZFP62, CCDC112, ERAP1, SHLD3, KDM3B, RPL37, GEMIN5, MCC, PCDHAC1, SLC22A5, TAF7, ZFYVE16, TCERG1, GDF9, SH3TC2, SOX30, PCDHGB5, RNF44, BTF3, ZNF300, RAD1, IRX2, POLK, FAXDC2, RICTOR, FLT4, SNX2, ICE1, RBM22, KIAA1191, CETN3, PRELID2, LARS1, RNF14, TSPAN17, ANKHD1, CCL28, GFRA3, NIPBL, ZNF346, HMMR, IPO11, BNIP1, SPATA24, LSM11, AFAP1L1, ROPN1L, RNF130, KCNMB1, MXD3, SLC36A1, SHROOM1, APBB3, RIMOC1, CRHBP, TXNDC15, BTNL3, ERCC8, SEMA6A, GNPDA1, CD180, CARD6, GRPEL2, WDR41, PHAX, SOWAHA, MOCS2, ZBTB35, SERINC5, ZNF622, C9, SLC23A1, SCGB3A2, GABRP, CLK4, SPINK13, MSX2, P4HA2, AGXT2, SPEF2, SMIM32, FAM193B, F2RL2, CDKL3, CSF1R, CXXC5, PPIC, FER, PCDHB16, RPS14, JMY, UTP15, IL17B, ERAP2, CPEB4, UNC5A, ELL2, PCDHGA2, CDK7, GHR, MARCHF3, HINT1, LARP1, XTBD1, ZCCHC9, HOMER1, COMMD10, PAIP2, POLR3G, TGFBI, SKIC3, ZSWIM6, SPINK5, RIOK2, ZNF354C, SYNPO, TNPO1, NIPAL4, MRPL22, NSUN2, PDZD2, SLC12A7, TMEM161B, SEC24A, PCDHB5, SEMA5A, PDE8B, JAKMIP2, GPX8, TRIM36, MEGF10, MTREX, SLC9A3, SLC35A4, PLEKHG4B, GDNF, PLCXD3, KIF2A, ANKHD1-EIF4EBP3, PDCD6, CDC23, PAIP1, RAD50, IL7R, C7, PCDHA7, ARAP3, PCDHGA9, GRAMD2B, DHFR, PCDHGB7, SLC45A2, SIMC1, SRD5A1, LHFPL2, EGR1, CTNNA1, GPX3, ANKRA2, RASA1, SSBP2, PCBD2, NPR3, STING1, GALNT10, ZCCHC10, CERT1, RNF180, KLHL3, AFF4, TENM2, RASGRF2, VDAC1, SPOCK1, SPATA9, MAP3K1, PCDHGA7, TIFAB, MTMR12, UBTD2, GFM2, PCDHA6, CDHR2, CDO1, BRIX1, RAB3C, CCDC125, CPLX2, ETF1, UGT3A1, PRLR, GAPT, GOLPH3, FBXO38, CENPH, TCOF1, CPLANE1, FEM1C, PCDHGA3, FBXL7, PRR7, ZNF366, HNRNPA0, F2RL1, MYOT, CCNO, ZFP2, BDP1, RETREG1, SPRY4, TIMD4, NDUFS4, DROSHA, UBE2B, MRPL36, OSMR, CENPK, ADCY2, ANKH, NEURL1B, MAP1B, CCNH, ARSI, PCDHGC5, PRKAA1, PCDHA13, CLINT1, CREBRF, FAM151B, HMGCR, COL23A1, IRF1, PCDHGA10, ADAMTS12, SMIM15, COX7C, VCAN, NRG2, SMAD5, EXOC3, NR2F1, ADRB2, UBE2QL1, CNOT6, ADAMTS6, SDHA, DTWD2, PCDHB14, PCDHB6, PCDHAC2, AGGF1, TMEM174, ADGRV1, SLIT3, PJA2, CDC25C, PCDHA10, PCDHB1, ZFR, KGD4, AP3S1, FAM13B, CTNND2, SCGB3A1, PITX1, TPPP, FGF1, LEAP2, TMED7-TICAM2, PKD2L2, SRP19, PCDHA3, IL31RA, SGTB, RPS23, ARSK, SLC1A3, TIGD6, SIL1, HNRNPH1, ENC1, FBN2, PWWP2A, SLC30A5, OCLN, CCDC127, FASTKD3, SLC6A3, ISOC1, ACSL6, ANXA2R, MTX3, ANXA6, DMXL1, PCDHGB1, DDX41, SLC12A2, CXCL14, THOC3, LYRM7, MACIR, CD14, DNAJC18, HAVCR2, CD74, NME5, GRK6, ADAM19, MYOZ3, OXCT1, IK, NDST1, ARHGEF28, N4BP3, SGCD, PCDHB10, LMNB1, CKMT2, EGFLAM, PROB1, EBF1, NKD2, ZNF454, CCNB1, PDGFRB, SLC6A19, NDUFA2, PPIP5K2, ZDHHC11, PLPP1, STK32A, KCTD16, PCDHGA1, CFAP90, HAVCR1, SLC34A1, SLC25A46, DOK3, ATP6V0E1, PDE4D, TTC23L, PCDHA2, NUDCD2, PCDHGB3, C1QTNF3, ITK, RAD17, FAM53C, TRPC7, PHYKPL, APC, PRRC1, SERF1B, MZB1, ATG10, LCP2, RACK1, GTF2H2, F12, STC2, HEXB, FNIP1, ZNF879, NPM1, PPP2R2B, MGAT4B, SH3RF2, TRIP13, MBLAC2, CEP120, CLPTM1L, MACROH2A1, TRIM23, SREK1IP1, WDR55, RAPGEF6, CCNG1, ADRA1B, KIAA0825, IL12B, ADAMTS16, TAF9, LMBRD2, CCNJL, SLF1, SRFBP1, EFNA5, HIGD2A, ACOT12, PCDHA11, MRPS27, PPP2CA, SFXN1, FSTL4, KIF3A, SLCO4C1, NSA2, CYFIP2, DAP, CMYA5, CTXN3, FAF2, PSD2, FAM174A, ECSCR, DPYSL3

Column: mmc6.xlsx-Sheet1-Unnamed_11
Caption: See also Figure S2 and **Table S6**  Table S6. Differential Expression of Genes on Chromosome 5 Related to Chromosomal Gain, Related to Figure 3
Genes (747): PGGT1B, MTX3, PDE6A, MBLAC2, EBF1, SLC25A48, EPB41L4A, DMXL1, RAD1, ARHGAP26, PCDHB15, SRP19, PDE4D, TRIO, ANKHD1, OXCT1, PRKAA1, CMYA5, HMMR, ROPN1L, F2RL2, UBTD2, SMAD5, NUDT12, IL31RA, MGAT1, SLC36A2, KLHL3, TRIM41, FAM193B, PHAX, DOK3, FAM53C, HNRNPH1, PAIP1, HMGXB3, GEMIN5, RNF14, DRD1, DDX41, CDK7, HARS2, RANBP3L, TTC33, CDC23, MGAT4B, AFAP1L1, DUSP1, HRH2, ZNF608, NDUFA2, BDP1, ABLIM3, UIMC1, RARS1, ATOX1, PELO, NSG2, ADAMTS12, PRR16, NSUN2, RPS23, CRHBP, THBS4, PCDHA6, PCBD2, SPOCK1, NDST1, GZMK, HMGCR, CENPH, PCYOX1L, SPATA24, MAT2B, DROSHA, GTF2H2, NSD1, FAM169A, PDGFRB, RASGEF1C, SIL1, ELL2, FST, WDR36, SRFBP1, RAPGEF6, IRF1, DHX29, PTTG1, CSNK1G3, FAM153A, ZNF346, BHMT, F12, UNC5A, PCDHAC2, SLC1A3, TSPAN17, INSYN2B, NAIP, APBB3, SLC4A9, GAPT, CDC42SE2, SLC6A19, RGMB, MARVELD2, TRIP13, PCDHA12, SAR1B, CDC20B, COX7C, FCHSD1, HEXB, PCDHGA1, FAF2, MRNIP, RAB24, CCL28, MRPL36, TENT2, OTULIN, RNF145, FLT4, RASGRF2, SPINK13, LRRC14B, ARB2A, ADCY2, TMEM167A, SLC9A3, SAP30L, AFF4, RNF130, TIGD6, FBXO4, ANKRA2, ZNF879, PCDH12, PCDHA11, HSPA9, SHROOM1, PCDHB7, SKP2, LYSMD3, KCNIP1, SPDL1, SGTB, FER, LIFR, SNX2, SERINC5, CAMK4, PLAC8L1, PCDHB8, ENC1, PPIP5K2, SLC22A4, DEPDC1B, CDH6, TTC1, HIGD2A, LHFPL2, ARL15, SLC23A1, TCOF1, NREP, MRPS27, PURA, FYB1, PDCD6, UGT3A2, TMEM174, POC5, IRX1, ZNF366, ANKHD1-EIF4EBP3, BRIX1, EXOC3, P4HA2, ARHGEF28, MEF2C, NDUFAF2, SEC24A, GPRIN1, FEM1C, TGFBI, RICTOR, FBN2, JADE2, CCT5, CREBRF, GFRA3, HOMER1, PCDHGA11, TMEM161B, CNOT8, PAM, ZFP2, ISOC1, GPBP1, CEP120, CLINT1, MSH3, C5orf63, TMED9, TERT, RGS7BP, LMBRD2, CHD1, PPIC, GPR150, ZNF474, CDH12, HARS1, SKIC3, PCDHGB7, CTNNA1, ZCCHC9, ZCCHC10, MAP3K1, SMIM15, PCDHGC5, WDR55, UGT3A1, CPLANE1, NME5, YTHDC2, YIPF5, MAML1, CHSY3, ZNF354A, SLC34A1, ADRB2, CARD6, SFXN1, SQSTM1, MTMR12, TRIM52, NLN, PRRC1, RASA1, TCF7, TMEM267, HBEGF, PCDHGA12, S100Z, MCTP1, NIM1K, KGD4, AGGF1, FAM81B, PHYKPL, PLK2, ANXA6, STK10, ADGRV1, TMED7, PANK3, STING1, PTGER4, ACOT12, BNIP1, PCDHB12, ZDHHC11, ZBED3, CPLX2, GABRB2, ZMAT2, ATG10, CCNG1, ADAM19, FNIP1, REEP5, STC2, SH3TC2, RBM27, PCDHA5, NIPAL4, PJA2, BTNL9, MAPK9, PRELID1, SLC25A46, ZNF454, NR2F1, DOCK2, AP3S1, SPINK1, SDHA, THOC3, CCNB1, NEURL1B, ARSK, BRD8, ANXA2R, RELL2, PWWP2A, CCNH, CD74, CXXC5, RUFY1, GRAMD2B, FGFR4, SCGB3A2, ANKRD55, AHRR, SLC12A7, TRPC7, RAD50, LMAN2, CD14, MFAP3, CLK4, ADAMTS16, RHOBTB3, DELE1, GRIA1, ERCC8, SPEF2, ZBTB35, LSM11, KIAA1191, C1QTNF2, SNX18, TNIP1, LRRTM2, EGFLAM, EMB, C5orf22, DHFR, EGR1, CTNND2, SCGB3A1, PDLIM7, PITX1, PCDHA1, SLIT3, MATR3, PCDHB16, ZSWIM6, TRAPPC13, GFPT2, MYO10, SLCO4C1, C6, TPPP, SLC45A2, FABP6, SUB1, ANKH, PLCXD3, IQGAP2, DMGDH, DNAJC21, ZBED8, CSF2, ERAP1, SERF1A, OSMR, TIMD4, SOWAHA, ANKRD34B, PPP2R2B, NIPBL, LARS1, HAPLN1, BRD9, WDR41, CENPK, TSLP, FAM174A, NOP16, TNFAIP8, FBXL7, LIX1, PDE8B, EIF4EBP3, CDKL3, LRRC70, HSD17B4, POLR3G, CCNJL, ZNF622, SYNPO, KIF3A, JAKMIP2, GZMA, TAF9, PIK3R1, SCAMP1, GRM6, ARSI, TBC1D9B, TMEM171, SELENOP, TMCO6, HAVCR2, PROB1, C5orf46, SMIM3, BTNL3, STARD4, LARP1, PPWD1, PCDHA7, SV2C, ATP6V0E1, TTC23L, C5orf34, IK, MYOZ3, C7, IL7R, UBLCP1, RPL26L1, DNAJC18, HNRNPAB, CDC25C, ETF1, MAN2A1, KIF2A, ACSL6, NUP155, EFNA5, MTRR, F2R, SGCD, GRK6, DIAPH1, ALDH7A1, NDUFS6, MZB1, PSD2, SRA1, SLF1, ITGA2, F2RL1, FBXW11, NDFIP1, CLPTM1L, TCERG1, FBXL17, MED10, RANBP17, MED7, PCDHA10, SREK1, FAXDC2, SNCB, ARAP3, PRELID2, KCTD16, PDZD2, FOXI1, PCDHB3, FBXO38, KDM3B, RETREG1, SEMA5A, TARS1, PCDHGB4, RBM22, PCDH1, ZNF354C, PLPP1, SLC6A18, TAF7, C5orf24, CMBL, IL12B, GIN1, ITK, SLC35A4, ADAMTS2, SPARC, ANKRD31, NPR3, C1QTNF3, GDNF, PRR7, RIMOC1, FAM114A2, TXNDC15, PLEKHG4B, PCDHB6, NPM1, ARRDC3, NDUFS4, RNF44, MAST4, DPYSL3, PCDHGA7, ERGIC1, ERAP2, DCTN4, DDX46, HK3, BHMT2, NHP2, PKD2L2, SKP1, SLC22A5, HNRNPA0, GTF2H2C, PCDHB10, FAM151B, C5orf58, LEAP2, HDAC3, RFESD, CCDC125, PCDHA2, B4GALT7, ARSB, SLC12A2, CLTB, RGS14, LNPEP, DAB2, VDAC1, TMEM232, SNCAIP, LPCAT1, LVRN, DAP, SLC26A2, LYRM7, MSX2, CTXN3, NR3C1, LCP2, PCDHB2, NRG2, MCCC2, SMN1, ITGA1, AGXT2, SLU7, HMGCS1, CYSTM1, RPS14, PPP2CA, ARHGEF37, XRCC4, GNPDA1, MAP1B, ANKDD1B, C9, LMNB1, RAB3C, AP3B1, GM2A, SH3PXD2B, ADRA1B, KIAA0825, GABRP, ARL10, PTCD2, PCDHGA4, HSPA4, NADK2, OTULINL, TENM2, ATP10B, GALNT10, COL23A1, STK32A, MYOT, CNOT6, FAM13B, CXCL14, CKMT2, DNAH5, RAI14, CETN3, COMMD10, MTREX, C5orf15, CERT1, PCDHB5, TMED7-TICAM2, N4BP3, PCDHB13, TENT4A, XTBD1, IL17B, PCDHAC1, SEMA6A, ANKRD33B, DIMT1, SRD5A1, NSA2, GOLPH3, RAD17, SLC36A1, GHR, ZNF300, ZNF354B, RIOK2, SPINK5, CSF1R, GLRX, GPX3, TRIM23, SLC6A3, CCNI2, PAIP2, PCDHGB5, CFAP90, FCHO2, MXD3, BTF3, PCDHGA5, CCDC69, LECT2, KCNMB1, FASTKD3, CDH9, PCDHA4, MCC, SH3RF2, CEP72, TICAM2, JMY, BASP1, BOD1, FAT2, PCDHB14, CCNO, SOX30, UQCRQ, ACTBL2, KCNN2, TBCA, ECSCR, WWC1, MRPL22, IRX2, REEP2, THG1L, KIF20A, MACROH2A1, CWC27, MIER3, TRIM7, ATG12, PCDHA3, PPARGC1B, PCDHB1, ERBIN, VCAN, ATPSCKMT, CCDC127, CAST, G3BP1, UBE2QL1, PCDHGB2, PCDHGA6, CCDC152, WDR70, SPATA9, HAVCR1, RNF180, SLC30A5, CANX, IPO11, PCDHGA10, PCDHB4, LOX, SETD9, PRLR, SPRY4, PARP8, MACIR, EDIL3, NUDCD2, ZFP62, PCDHGA9, ZFR, TIFAB, TRIM36, FGF18, PCDHGB1, IGIP, ELOVL7, CAMLG, MRPS30, PCDHB11, FGF1, ZFYVE16, GPX8, FSTL4, IL6ST, ST8SIA4, HINT1, ICE1, NNT, PCSK1, PCDHA13, PFDN1, UBE2B, SSBP2, CDHR2, CD180, RMND5B, MOCS2, PDLIM4, POLK, ADAMTS6, CATSPER3, PCDHGB3, SNX24, GDF9, PCDHGA8, AMACR, DBN1, CDO1, GFM2, CPEB4, GCNT4, SLC38A9, APC, CBY3, CSNK1A1, RACK1, NKD2, PRDM6, CYFIP2, GRPEL2, UTP15, MEGF10, PCDHGC3, CCDC112, PCDHGB6, RPL37, PCDHGA3, TNPO1, PCDHGA2, DTWD2, ESM1, SREK1IP1, SIMC1, BTNL8, UBE2D2, DCP2, OCLN
